Paper: PMC6978517 (part 4 of 6)
Source: Rummagene, which extracts columns of genes from supplementary tables. Genes are given as human symbols even where the study used another organism, and not in the table's order.

Column: 41467_2019_14262_MOESM4_ESM.xls-Up-regulated_genes-Unnamed_10
Caption: while 306 transcripts were significantly downregulated in the same three cell types (FDR < 0.0**1**)  Supplementary Data 1
Genes (652): AARS1, AASDH, ABCB6, ABHD10, ABHD17A, ABHD3, ACAD10, ACBD3, ACBD5, ACOX3, ACSS2, ACTR5, ACYP2, ADAM11, ADAMTSL5, ADAT2, ADCK5, AFDN, AGPAT4, AHCYL1, AKAP8L, AKR1A1, AKR1C1, ALAS1, ALCAM, ALDH5A1, ALKBH6, ALS2CL, AMN1, AMT, ANKRA2, ANKRD10, ANKRD29, ANKRD9, ANO8, ANTXR2, AP3M2, APBB3, ARFGAP3, ARHGAP31, ARHGEF10, ARHGEF28, ARHGEF40, ARL1, ARMCX3, ARNT, ARRDC4, ARSJ, ARTN, ASB1, ASIC3, ASPH, ATF3, ATG16L2, ATP11C, ATP2A1, ATXN2L, ATXN7L2, B2M, B3GNT9, B4GALT6, BAMBI, BBS4, BIVM, BMP2K, BTAF1, BTBD19, BTG3, BTN3A3, C9orf72, CALCOCO1, CAMK2N1, CAPN10, CBFA2T2, CBX7, CCDC14, CCDC183, CCDC68, CCDC78, CCDC9, CCHCR1, CCN1, CD55, CD83, CDAN1, CDC42SE1, CDK10, CDPF1, CEBPG, CENPC, CENPT, CEP152, CES3, CGREF1, CHCHD6, CHKB, CHRNB1, CHTF18, CLASP2, CLCC1, CLDND1, CLIC4, CLK2, CNOT6L, CNTNAP1, COCH, COG6, COG7, CPNE7, CRELD1, CRTC1, CRYL1, CSF1, CSNK1E, CTIF, CUL2, CUL9, CYBC1, CYBRD1, CYC1, DCAF16, DCAF8, DDHD2, DDIT3, DDX51, DDX59, DEF8, DELE1, DENND6A, DGCR6, DHPS, DIP2A, DMXL2, DNAH1, DNAJA4, DNHD1, DNM1, DNPH1, DOCK6, DPP7, DRAM1, DRAM2, DTWD1, DUS1L, DUSP3, DVL2, DVL3, DYNLT3, DZIP3, E2F7, EAF1, ECHDC2, EDEM1, EFEMP2, EIF3D, EIF3H, EIF4A2, EIF5A2, ELK4, ELMO3, ELMOD3, ELP2, EML2, EML6, ENTPD4, EP400, EPG5, EPOR, ERCC1, ERO1B, ERRFI1, F3, FAHD2A, FAHD2B, FAM156B, FAM169A, FAM193B, FAM219B, FAM229A, FAM50A, FBLN5, FBXL2, FCHSD1, FCSK, FGF2, FGFR1OP2, FGFR3, FHIP2B, FIP1L1, FITM2, FLYWCH1, FNDC4, FNIP1, FOSB, FOXF1, FRA10AC1, FST, FSTL1, FSTL3, FTCD, FUBP1, GAA, GABPB2, GADD45B, GBP1, GBP2, GCAT, GDI1, GFOD1, GGA1, GGA3, GLI4, GMPPA, GNPDA2, GOLT1B, GPATCH2L, GPBP1L1, GPKOW, GPR180, GSDMB, GSS, GTPBP1, GTPBP3, GUCA1B, H6PD, HACL1, HAGHL, HCN2, HDAC6, HERC3, HES4, HEXB, HEXD, HLTF, HMGCS1, HMGXB3, HMOX1, HOXB9, HRH1, HSD17B8, HSD3B7, HSPG2, ID3, IDI1, IDS, IGIP, IL11RA, IL13RA1, IL13RA2, IL17RC, IL20RA, IL27RA, IL4R, ING5, INPP5E, IRF2BP2, ITGB1, JMJD7-PLA2G4B, JUN, KANK3, KANSL2, KAT2A, KCTD13, KCTD15, KDELR3, KHNYN, KIAA0040, KIZ, KLC4, KLF11, KLHL12, KLHL15, KLHL17, KLHL36, KRI1, KRT14, KRT81, L3HYPDH, LAMC3, LARP1B, LATS2, LEPR, LGMN, LIG3, LIN37, LONRF1, LPCAT4, LRIG3, LRP8, LRRC14, LRRC57, LRRC75B, LRRC8E, LRSAM1, LSM11, LYRM7, LZTR1, MACROD1, MAFF, MAFG, MAFK, MAGED2, MAN2A1, MAN2B1, MAN2C1, MAP3K6, MAPK12, MARF1, MATCAP1, MC1R, MCEE, MCL1, MDM4, MECR, MED23, MEF2D, METTL25B, MIA3, MICALL2, MID1IP1, MIGA1, MIIP, MINAR1, MISO1, MLLT6, MMAB, MMP14, MOB1B, MORN4, MOSPD2, MPND, MRI1, MROH1, MRPL38, MRPL55, MRPS15, MSMO1, MTERF2, MTMR3, MUS81, MYO9A, MYOM1, MYSM1, N4BP2L2, N4BP3, NANP, NAPRT, NCR3LG1, NDEL1, NDFIP1, NECAP1, NEK7, NEMP1, NFKBIZ, NGLY1, NIPA1, NISCH, NKTR, NLGN3, NOP53, NPC1, NPEPL1, NPHP4, NPRL2, NR4A1, NR4A2, NRBP2, NT5M, NTN4, NTN5, NUP85, OBSCN, OCEL1, OCRL, OGFOD2, OSBPL6, OSGIN2, OTX1, OVGP1, P4HTM, PACS2, PAN2, PANK4, PARP2, PATL2, PCBP3, PCED1A, PCGF3, PCID2, PCMTD1, PDCD7, PDE4DIP, PDE6D, PDE8A, PDIA5, PDLIM7, PELP1, PFAS, PFKFB2, PGM3, PHF1, PHF11, PHF7, PHKA2, PHYKPL, PIAS3, PIDD1, PIEZO1, PIGL, PLCG1, PLEKHH2, PLEKHN1, PMAIP1, PNISR, PNN, PNPLA3, POLB, POLD3, POLG, POLR3G, POLR3GL, POMGNT1, POU6F1, PPARA, PPM1K, PPOX, PPP1R15A, PPP2R3B, PRDM15, PRKAB2, PROS1, PRRG1, PRRT2, PRX, PSME1, PSME3IP1, PTAR1, PTOV1, PTP4A1, PTPDC1, PTPN21, PTPRS, PXDC1, QSOX2, QTRT1, R3HDM2, RAB27A, RAB27B, RAB2B, RABL2A, RACK1, RBL2, RBM39, RBM5, RBSN, RCCD1, RDH11, RECQL5, RESF1, REXO1, RFNG, RGP1, RGS2, RHBDF1, RHBDL1, RHOT2, RILPL1, RLIG1, RMP64, RND3, RNF123, RNF168, RNF182, RNF215, RNPEPL1, RPL15, RPL21, RPL24, RPL26, RPL32, RPL34, RPL35A, RPL36, RPL36A, RPL37, RPL37A, RPL5, RPL9, RPS12, RPS15, RPS15A, RPS27, RPS29, RPS3A, RPS6, RPS8, RRAS, RSAD1, RSPH3, RUSC2, RUSF1, SACK1B, SACS, SALL4, SAR1B, SAXO4, SBF1, SCML2, SCRN2, SDR16C5, SEC23A, SEC24C, SEC31A, SEMA4G, SENP5, SEPTIN8, SERPINB9, SETDB2, SGSM3, SH2B1, SH2D5, SHARPIN, SIKE1, SIN3B, SKIC3, SLC12A4, SLC22A17, SLC25A28, SLC25A4, SLC25A42, SLC25A6, SLC30A7, SLC35H1, SLC39A10, SLC4A3, SMAD9, SMTN, SNAPC3, SNAPC5, SNX2, SOBP, SOCS4, SPAG9, SPG7, SPHK1, SPOCK3, SPRY2, SPRYD3, SPSB3, SQLE, SREBF2, SRRM2, SRSF5, ST3GAL3, ST3GAL6, STAT5B, STX11, STXBP1, SUGP2, SUSD3, SUSD6, SYNGR1, TAF7, TBC1D31, TBX3, TGFB1I1, TGFB2, TGIF1, THSD4, TLE2, TM4SF1, TMEM181, TMEM192, TMEM200B, TMEM214, TMEM259, TMEM44, TMEM8B, TMEM91, TMX3, TNFAIP1, TOB1, TPCN1, TPM4, TRAF3, TRAF5, TRIM41, TRIM45, TRIM65, TRMT1, TRMT11, TRPC1, TSPYL2, TTC31, TTLL3, TUBE1, TUBGCP6, TYK2, UAP1, UBA7, UFM1, ULK2, UNKL, UQCC2, USP21, USP45, USP48, USPL1, VAMP1, VAMP4, VPS28, VPS36, WBP1, WDR13, WDR27, WDR41, WHRN, WIPI1, WLS, WRAP73, WSB1, WTIP, WWC2, XPC, XPOT, XYLT2, YJU2B, ZBTB41, ZC3H11A, ZDHHC11, ZFC3H1, ZFTRAF1, ZHX2, ZIC2, ZNF266, ZNF276, ZNF333, ZNF337, ZNF341, ZNF354A, ZNF354B, ZNF514, ZNF555, ZNF558, ZNF585A, ZNF589, ZNF599, ZNF675, ZNF699, ZNF76, ZNF83, ZP3

Column: 41467_2019_14262_MOESM4_ESM.xls-Up-regulated_genes-Unnamed_11; 41467_2019_14262_MOESM4_ESM.xls-Up-regulated_genes_all_lines-Corbet_et_al
Caption: while 306 transcripts were significantly downregulated in the same three cell types (FDR < 0.0**1**)  Supplementary Data 1
Genes (290): AASDH, ABHD10, ACSS2, ADAM11, ADAT2, AFDN, AHCYL1, AKAP8L, ALCAM, ALDH5A1, ALKBH6, AMN1, AMT, ANKRA2, ANKRD29, ANKRD9, AP3M2, ARHGEF28, ARRDC4, ARTN, ASB1, ASIC3, ATF3, ATG16L2, ATP2A1, ATXN7L2, B4GALT6, BIVM, BMP2K, BTAF1, BTBD19, BTG3, C9orf72, CALCOCO1, CBFA2T2, CBX7, CCDC78, CCDC9, CEBPG, CENPC, CHCHD6, CHRNB1, CHTF18, CLCC1, CLDND1, CLIC4, CNOT6L, CNTNAP1, COCH, CPNE7, CRELD1, CRTC1, CSF1, CSNK1E, DCAF16, DDHD2, DDIT3, DELE1, DHPS, DIP2A, DNAH1, DNHD1, DNM1, DNPH1, DOCK6, DRAM1, DRAM2, DUSP3, ECHDC2, EDEM1, EFEMP2, EIF3D, ELK4, EML2, ENTPD4, EP400, EPOR, ERO1B, ERRFI1, F3, FAHD2B, FAM169A, FAM193B, FAM229A, FAM50A, FBXL2, FGFR1OP2, FIP1L1, FLYWCH1, FNIP1, FRA10AC1, FST, FTCD, FUBP1, GABPB2, GADD45B, GDI1, GFOD1, GGA1, GPATCH2L, GPBP1L1, GPR180, GTPBP1, GUCA1B, H6PD, HACL1, HAGHL, HEXB, HLTF, HMGCS1, HMGXB3, HSD17B8, ID3, IDI1, IGIP, IL13RA1, IL20RA, IL27RA, IL4R, INPP5E, IRF2BP2, JUN, KANK3, KHNYN, KLC4, KLF11, KLHL15, KLHL36, KRT81, LARP1B, LIG3, LONRF1, LRP8, LRRC14, LRRC75B, LRRC8E, LSM11, MACROD1, MAFF, MDM4, MIA3, MIGA1, MINAR1, MISO1, MLLT6, MORN4, MOSPD2, MSMO1, MTERF2, MTMR3, MUS81, MYOM1, N4BP3, NANP, NCR3LG1, NDEL1, NIPA1, NKTR, NOP53, NR4A1, NRBP2, NT5M, NTN5, OBSCN, OCRL, OSGIN2, OVGP1, P4HTM, PACS2, PAN2, PANK4, PCED1A, PCID2, PDE4DIP, PDE8A, PDIA5, PFKFB2, PGM3, PHF7, PHKA2, PHYKPL, PIAS3, PIGL, PLCG1, PNISR, PNN, POLG, POLR3G, POLR3GL, POMGNT1, POU6F1, PPP1R15A, PRDM15, PRX, PSME3IP1, PTAR1, PTOV1, PTP4A1, PTPDC1, PTPN21, RACK1, RBL2, RBSN, RCCD1, RDH11, RESF1, RHOT2, RILPL1, RMP64, RND3, RNF215, RPL24, RPL26, RPL32, RPL35A, RPL36, RPL37, RPL5, RPS15, RPS27, RPS29, RPS3A, RPS6, RPS8, RRAS, RSPH3, SACS, SALL4, SAXO4, SCML2, SCRN2, SEC23A, SENP5, SIKE1, SKIC3, SLC30A7, SLC39A10, SLC4A3, SMAD9, SMTN, SOCS4, SPRY2, SPSB3, SQLE, SREBF2, SRRM2, SRSF5, ST3GAL3, STAT5B, STXBP1, SUGP2, SUSD3, TAF7, TGFB2, TGIF1, TMEM192, TMEM200B, TMEM44, TMEM8B, TMEM91, TPCN1, TRAF3, TRAF5, TRIM41, TRMT11, TRPC1, TSPYL2, TTC31, TTLL3, UAP1, ULK2, UNKL, USP45, WDR27, WHRN, WRAP73, XPOT, ZC3H11A, ZIC2, ZNF333, ZNF337, ZNF341, ZNF354A, ZNF354B, ZNF558, ZNF585A, ZNF675, ZNF699, ZNF76, ZP3

Column: 41467_2019_14262_MOESM4_ESM.xls-Down-regulated_genes-TGFβ2-induced_formation_of_lipid_droplets_is_necessary_for_acidosis-driven_EMT_and_metastatic_spreading_of_cancer_cells
Caption: while 306 transcripts were significantly downregulated in the same three cell types (FDR < 0.0**1**)  Supplementary Data 1
Genes (2362): AADAC, AARS2, ABCA12, ABCA7, ABCC5, ABCD1, ABHD15, ABHD16A, ABHD2, ABHD4, ABHD5, ABHD8, ABLIM1, ABR, ACAA1, ACAP3, ACE2, ACKR3, ACP2, ACP7, ACSL3, ACTMAP, ACTR2, ACTR3, ACTR8, ACTRT3, ACVR1, ADAM10, ADAMTS1, ADAMTS10, ADAMTS15, ADAMTS3, ADAMTSL5, ADARB1, ADAT1, ADCK5, ADCY1, ADD3, ADGRA3, ADGRF1, ADGRF4, ADH1C, ADI1, ADPGK, ADPRHL1, ADRM1, AFAP1L2, AFF4, AGAP1, AGFG2, AGPAT2, AGPAT3, AGPAT4, AGPS, AHCYL2, AHNAK2, AHR, AIFM2, AIMP2, AJUBA, AK3, AKAP1, AKAP11, AKAP3, AKAP8, AKAP9, AKR1C1, AKR1C3, AKT1S1, ALDH16A1, ALDH1A1, ALDH3A1, ALDH3B1, ALDH4A1, ALDH9A1, ALG1, ALG5, ALG8, ALKBH3, ALOX15, ALPG, ALPP, ALX4, ALYREF, AMH, AMTN, ANKEF1, ANKFY1, ANKMY1, ANKMY2, ANKRD2, ANKRD24, ANKRD42, ANKRD50, ANKRD54, ANO1, ANOS1, ANP32A, ANP32E, ANXA1, ANXA10, ANXA11, ANXA2, ANXA4, ANXA5, ANXA8L1, AP1S2, AP1S3, AP2M1, AP3B1, AP4E1, AP5Z1, APAF1, APBA1, APBA2, APC, APCDD1, APEX1, APOD, APOL1, APOL2, APOL3, APOL6, APP, APPBP2, AQR, ARFGEF1, ARHGAP1, ARHGAP18, ARHGAP23, ARHGAP25, ARHGAP42, ARHGDIA, ARHGDIB, ARHGEF12, ARHGEF37, ARHGEF40, ARID1B, ARL16, ARL4D, ARL6IP6, ARMC7, ARMCX1, ARPC1B, ARPC2, ARPC3, ARPC5, ARRDC3, ARSD, ASAH1, ASB7, ASB9, ASCC3, ASCL2, ASF1A, ASNSD1, ATAD3A, ATF2, ATF6, ATG16L1, ATG4A, ATL3, ATMIN, ATOSA, ATP11A, ATP1A3, ATP2A3, ATP2B4, ATP2C2, ATP5F1E, ATP5MC3, ATP5MG, ATP5PD, ATP5PF, ATP5PO, ATP6AP2, ATP6V0D1, ATP6V0E1, ATP6V0E2, ATP6V1H, ATP7A, ATP8B1, ATP8B2, ATPSCKMT, ATRX, ATXN7L3, AVEN, AVPI1, B3GLCT, B3GNT2, B4GALNT1, BACE1, BACE2, BAD, BAG1, BAIAP2, BAMBI, BARD1, BAZ1B, BAZ2B, BBLN, BCAT1, BCKDHB, BCL11B, BCL2L11, BCL7C, BCL9, BCLAF1, BCOR, BCR, BDP1, BECN1, BEX5, BIN1, BIRC2, BLOC1S2, BLOC1S6, BLTP2, BLVRB, BLZF1, BMP7, BMPR1B, BMPR2, BNIP2, BORCS6, BORCS8, BPIFB1, BPNT1, BPNT2, BRAT1, BRCA1, BRCA2, BRCC3, BRD3, BRF2, BRI3BP, BRICD5, BRME1, BRMS1L, BROX, BRPF3, BRSK2, BST2, BTBD7, BTNL9, C10orf143, C12orf57, C12orf75, C1orf122, C1orf21, C1orf226, C1orf53, C2CD3, C5orf24, C9orf43, CA13, CAB39L, CABLES1, CACHD1, CACNB3, CALM1, CALML3, CAMK2G, CAMK2N1, CAMK4, CANT1, CAPN1, CAPN2, CAPNS2, CARD11, CARD6, CARMIL1, CASK, CASKIN2, CASP10, CASP2, CASP6, CASP7, CAT, CAVIN2, CBR1, CBR3, CBX2, CBX4, CCBE1, CCDC106, CCDC120, CCDC127, CCDC137, CCDC15, CCDC171, CCDC184, CCDC186, CCDC43, CCDC47, CCDC51, CCDC57, CCDC6, CCDC68, CCDC74A, CCDC82, CCDC90B, CCDC93, CCND3, CCNE1, CCNE2, CCNYL1, CCSER2, CCZ1, CD109, CD164, CD274, CD276, CD2AP, CD74, CD82, CD99, CDA, CDAN1, CDC27, CDC42BPG, CDC45, CDC50A, CDC5L, CDC6, CDC73, CDCA7L, CDH1, CDH11, CDH13, CDH24, CDIN1, CDIPT, CDK12, CDK14, CDK19, CDK2AP1, CDK5, CDK8, CDKL5, CDKN1A, CDKN1B, CDKN2AIP, CDKN2C, CDR2L, CDT1, CDYL2, CEACAM1, CEACAM6, CEL, CENPB, CENPP, CENPQ, CEP126, CEP162, CEP57, CERS3, CERS6, CFAP251, CFAP44, CFAP68, CFH, CFI, CFL1, CGN, CH25H, CHAF1A, CHAF1B, CHCHD5, CHD3, CHD9, CHEK1, CHLSN, CHM, CHMP5, CHMP6, CHPF, CHPF2, CHRNA10, CHRNA5, CHST12, CHST14, CHST2, CHST7, CHSY1, CHURC1, CIAO2A, CILK1, CITED2, CKLF, CKMT1A, CKMT1B, CLASP1, CLDN1, CLEC16A, CLEC2B, CLEC7A, CLIC2, CLINT1, CLN6, CLOCK, CLSPN, CLSTN1, CLTA, CLTB, CLTC, CLTRN, CMBL, CMPK2, CNNM1, CNNM4, CNP, CNPY4, CNR1, CNTN1, CNTNAP3, COBLL1, COG3, COG4, COG6, COL12A1, COL17A1, COL1A1, COL27A1, COL28A1, COL4A3, COL4A4, COL5A1, COL5A2, COL5A3, COL7A1, COL8A1, COL9A3, COMMD1, COMMD4, COMMD7, COMMD9, COMT, COPS2, COPS8, COPS9, COPZ2, CORO1A, CORO1B, COX11, COX6A1, COXFA4, CPA4, CPEB4, CPLANE1, CPNE8, CPSF7, CPVL, CRABP2, CRACDL, CREB3, CREBBP, CRISP3, CRISPLD1, CRISPLD2, CRK, CROCC, CROT, CRYBG3, CSK, CSNK1D, CSTB, CTCF, CTDSP1, CTDSPL, CTDSPL2, CTNND1, CTSA, CTSB, CTSD, CTSH, CTSS, CTSV, CUEDC1, CWC15, CWF19L2, CXCR2, CXXC5, CYB561, CYB561A3, CYB5D1, CYB5D2, CYBC1, CYBRD1, CYP27C1, CYP2J2, CYP2S1, CYP2W1, CYP4V2, CYP7B1, CYSRT1, CYTH1, D2HGDH, DAB2IP, DAG1, DAGLA, DAP, DAPK1, DAPP1, DBI, DBNL, DCP1B, DCPH1, DCTN1, DCTN5, DDT, DDX18, DDX31, DDX49, DDX6, DDX60, DDX60L, DECR1, DEK, DENND2C, DENR, DERA, DGCR2, DGCR6L, DGKA, DGLUCY, DHCR24, DHFR, DHRS7B, DHRS9, DHX29, DHX40, DHX58, DHX9, DIAPH2, DISP1, DISP2, DLG5, DLK2, DLX1, DNAAF11, DNAAF5, DNAJB6, DNAJC1, DNAJC15, DNAJC4, DNAJC5, DNAJC9, DND1, DNER, DNMBP, DOCK1, DOCK3, DOCK5, DOCK8, DOK3, DOP1A, DPP3, DPP8, DPY19L1, DPY19L4, DPYD, DPYSL2, DPYSL3, DSC2, DSC3, DSCC1, DSG2, DSG3, DSP, DTL, DTWD2, DTX3L, DUOX1, DUS1L, DUSP11, DUSP12, DUSP14, DUSP23, DUT, DYNC1I2, DYNC2H1, DYNC2I2, DYNLL2, DYRK1A, DYRK2, E2F2, E2F8, ECE1, ECHDC1, ECHS1, ECM1, EDAR, EDARADD, EDEM3, EDIL3, EEA1, EEF1A2, EEF1AKMT1, EEIG1, EEPD1, EFCAB11, EFNB2, EFNB3, EGFL7, EHD3, EHMT1, EHMT2, EI24, EIF2AK1, EIF2AK2, EIF3J, EIF4A3, ELAPOR1, ELF1, ELF2, ELF3, ELF4, ELMO1, ELOA, ELP6, EMB, EMC10, EMC4, EMC7, EMP1, EMP2, EPB41L1, EPB41L4A, EPC2, EPHA4, EPHB3, EPHB6, EPHX1, EPHX2, EPN3, EPRS1, EPS8L2, EPSTI1, ERAP2, ERBB2, ERI2, ERMARD, ESYT2, ETHE1, ETNPPL, ETV7, EVPL, EXO1, EXO5, EXOC6B, EXOC7, EXTL2, EYA2, F2R, F2RL1, F8, F8A1, FAABTP, FAAH, FAAP100, FADD, FAF2, FAH, FAIM, FAM111A, FAM111B, FAM13B, FAM161A, FAM171B, FAM174B, FAM199X, FAM222A, FAM25C, FAM32A, FAM50B, FAM89B, FANCC, FARS2, FASN, FASTK, FBN2, FBXL19, FBXO28, FBXW10B, FBXW5, FDX1, FDXR, FERMT1, FGD3, FGF12, FGF2, FGFR3, FIBCD1, FIGN, FIS1, FKBP15, FLNC, FLRT2, FMR1, FN3KRP, FNBP1L, FNDC3A, FOCAD, FOXA1, FOXC1, FOXF1, FOXF2, FOXJ2, FOXK2, FOXL1, FOXM1, FOXN3, FOXP4, FOXQ1, FOXRED2, FREM2, FRK, FRMD4B, FRMD5, FRMD6, FRMD8, FSTL1, FSTL3, FUT3, FYN, FYTTD1, FZD1, FZD10, FZD4, FZD8, G6PC3, GAA, GABRA3, GABRQ, GAD1, GAL3ST2, GALNT10, GALNT12, GALNT14, GALNT18, GALNT2, GALNT6, GALNT7, GAMT, GANC, GARIN1B, GAS6, GASK1B, GAST, GATA4, GBA1, GBF1, GBP4, GBX2, GCC2, GCHFR, GCNT1, GCNT3, GDA, GDF11, GDF6, GDI2, GET3, GFM1, GFUS, GGCX, GGT6, GIMAP2, GJB5, GJC1, GLCE, GLMP, GLRX, GLS, GLT8D2, GLUL, GLYR1, GM2A, GMIP, GMPPA, GMPR, GMPR2, GNA11, GNA13, GNAO1, GNB4, GNE, GNG11, GNL1, GOLGA1, GOLGA8A, GOLPH3, GON7, GORASP2, GPATCH4, GPC1, GPD2, GPER1, GPNMB, GPR132, GPR137, GPR39, GPR50, GPR85, GPRC5B, GPRC5C, GPS1, GPX2, GPX8, GRB10, GRB2, GRHL2, GRIK5, GRIP1, GRK3, GRN, GRTP1, GSC, GSDMC, GSKIP, GSN, GSTCD, GSTP1, GTF2A1, GTF2F1, GTF3A, GTF3C6, GULP1, GYG2, H1-2, H2AC6, H2AX, H2BC12, H2BC5, H2BC9, H3C6, HAT1, HAUS2, HAUS3, HCAR2, HCCS, HCN3, HDAC1, HDLBP, HEATR5A, HELZ, HEMK1, HERC1, HERC2, HERC3, HERC5, HERC6, HEXA, HEXIM2, HFE, HGSNAT, HIGD1A, HINT2, HLA-DMA, HLA-DRA, HLA-E, HM13, HMBS, HMGB1, HMGN5, HMX1, HNRNPDL, HOMEZ, HOOK3, HOXA1, HOXA2, HOXA6, HOXA7, HOXB3, HOXB4, HOXB5, HOXB6, HOXB7, HOXC6, HOXD10, HOXD13, HOXD9, HPGD, HPS1, HPSE, HR, HRAS, HRH2, HS3ST1, HS6ST1, HSD17B12, HSD17B6, HSF2BP, HSH2D, HSPA1A, HTRA3, HTT, HYAL3, HYLS1, ICAM3, ICMT, IDE, IDH1, IFI16, IFI27, IFI35, IFI44, IFI44L, IFI6, IFIH1, IFIT1, IFIT2, IFIT3, IFIT5, IFITM2, IFNAR1, IFNE, IFNL1, IFNLR1, IFT22, IFT46, IFT54, IFT88, IGF2BP1, IGF2R, IGFBP3, IGFBP6, IKBIP, IKBKE, IKZF1, IKZF2, IL10RB, IL11RA, IL15, IL1R2, IL1RN, IL22RA1, IL36R, IL36RN, ILKAP, IMP3, INA, INAVA, INO80, INO80E, INPP1, INPP4B, INPP5A, INPP5D, INPP5K, INSIG2, INTS1, INTS4, INTS5, IPO13, IQCE, IRAK4, IREB2, IRF1, IRF7, IRF9, IRX3, IRX4, ISG15, ISG20, ISL1, ITGA6, ITGA7, ITGB1, ITGB7, ITM2B, ITM2C, ITPK1, ITPKA, IVD, IZUMO1, JAK2, JDP2, JHY, JOSD2, JPH3, JPT1, JTB, JUP, KANK1, KATNBL1, KCNJ15, KCNK1, KCNK6, KCNS3, KCP, KCTD21, KCTD3, KDM4C, KDM6A, KEAP1, KIAA1217, KIF13A, KIF26A, KLF14, KLF2, KLF3, KLF4, KLF5, KLHDC3, KLHL22, KLHL7, KLK10, KLK11, KLK13, KLK5, KLK6, KMT2A, KMT2C, KRCC1, KRT10, KRT13, KRT15, KRT16, KRT17, KRT18, KRT19, KRT3, KRT4, KRT5, KRT6A, KRT8, KSR2, KTN1, L3MBTL2, L3MBTL3, LAD1, LAMA5, LAMC3, LAMP1, LAP3, LAPTM4A, LASP1, LBH, LCMT2, LCN2, LDAH, LEMD3, LEO1, LFNG, LGALS3BP, LGALS8, LGALS9, LGR4, LGR6, LHX2, LIMK2, LIMS1, LIN54, LINS1, LIPA, LMBR1, LMBRD1, LMBRD2, LMF2, LMLN, LMNB2, LMO4, LMX1B, LNPEP, LNPK, LNX1, LNX2, LOXL4, LPAR5, LPCAT2, LPCAT4, LPP, LRAT, LRBA, LRG1, LRP1, LRP4, LRPAP1, LRRC37A3, LRRC45, LRRC8C, LRRCC1, LRRFIP1, LRRIQ4, LSM3, LSS, LTN1, LURAP1L, LXN, LY6D, LY6G5C, LYPD1, LYPD3, LYPD5, LYPD6, M6PR, MAB21L4, MACC1, MACO1, MAD1L1, MAFG, MAGEA4, MAGEH1, MAGI1, MAGOHB, MAGT1, MAMDC4, MAML2, MAMLD1, MAN1B1, MANBA, MAP2K6, MAP3K12, MAP3K2, MAP4K1, MAP4K2, MAP4K4, MAPDA, MAPK11, MAPKBP1, MAPRE2, MARCHF7, MARCKS, MARVELD1, MARVELD2, MAT2B, MAU2, MAZ, MB21D2, MBD5, MBD6, MBNL3, MBOAT1, MBOAT7, MCC, MCCC1, MCM10, MCM3AP, MCM6, MCRIP1, MCU, MEA1, MEAK7, MECOM, MED13, MED15, MED17, MED20, MEGF8, MEIS2, MELK, MESD, METAP1D, METTL13, METTL17, METTL8, METTL9, MEX3D, MFAP1, MFAP3, MFSD1, MFSD6, MGAT5, MGAT5B, MGME1, MGST3, MICU2, MIEF2, MIER1, MIER3, MINDY1, MISP, MKNK1, MKRN2OS, MLH1, MLKL, MLLT11, MLPH, MMADHC, MMP1, MMP10, MMP12, MMP13, MMP14, MMP17, MMP2, MMP7, MMS22L, MNS1, MOCS1, MORC2, MORC3, MORF4L1, MOSPD1, MPC1, MPDU1, MPP2, MPP7, MPPED2, MPRIP, MR1, MRFAP1L1, MRM2, MRPL1, MRPL15, MRPL20, MRPL21, MRPL34, MRPL40, MRPL44, MRPL57, MRPL58, MRPS7, MSH3, MSLN, MST1R, MSX2, MT1E, MTG1, MTHFD1, MTHFSD, MTIF3, MTMR6, MTNAP1, MTR, MUC1, MUC16, MUC20, MUC4, MUL1, MUTYH, MVP, MX1, MX2, MXRA5, MXRA7, MYBL1, MYCBP2, MYD88, MYEOV, MYH14, MYL5, MYLIP, MYNN, MYO1B, MYO1C, MYO3B, MYO5A, MYO5B, MYO5C, MYO9A, MYOF, MYORG, N4BP1, N4BP2, NAAA, NAB1, NACC2, NAGK, NALF2, NAP1L2, NAP1L3, NAPA, NAPEPLD, NAPSA, NARF, NAV1, NBEAL1, NBN, NCAPG2, NCEH1, NCF2, NCK2, NCKAP5, NCKIPSD, NCLN, NCOR2, NCSTN, NDFIP2, NDN, NDOR1, NDRG2, NDUFAF8, NDUFB5, NDUFB9, NDUFC2, NDUFV3, NEB, NEBL, NECAP2, NECTIN1, NECTIN3, NECTIN4, NEDD1, NEFL, NEK7, NEK8, NEMP2, NEO1, NETO2, NEU1, NEU4, NFE2L1, NFE2L2, NFIX, NFRKB, NFU1, NFX1, NHERF1, NIBAN1, NICOL1, NIFK, NIPA2, NIPAL3, NKX2-2, NMI, NMT1, NOP10, NOS1, NOTCH1, NPAS1, NPAT, NPL, NPLOC4, NPTN, NPTXR, NR2E1, NR2F1, NR2F2, NR3C1, NRG4, NRGN, NRM, NRN1, NRP2, NRSN2, NSD1, NSF, NSL1, NSMCE1, NT5C3A, NTF3, NTN1, NTN4, NUAK1, NUDT13, NUDT18, NUP160, NUP50, NVL, NYNRIN, OAS1, OAS2, OAS3, OASL, OBSL1, OIP5, OLFM1, OLFML2A, ORC1, ORC4, ORMDL1, OS9, OSBPL10, OSBPL11, OSBPL5, OSBPL7, OSGEP, OTUB1, OTULINL, OXCT1, P2RY11, P3H1, P3H2, P4HB, PAFAH1B2, PAGR1, PALB2, PALM, PALM3, PALS1, PANX1, PAPSS1, PAPSS2, PARD6G, PARP10, PARP11, PARP14, PARP2, PARP4, PARP6, PARP8, PARP9, PARVA, PAXX, PBLD, PBX1, PCBD2, PCDH1, PCDH18, PCDH7, PCDHA11, PCDHA4, PCDHB11, PCDHB2, PCLAF, PCLO, PCNA, PCNT, PCSK1N, PCSK5, PCSK7, PCYOX1, PCYT1A, PCYT2, PDCD10, PDCD2, PDGFC, PDGFD, PDLIM2, PDPN, PDSS1, PDSS2, PDXDC1, PELI2, PEPD, PERP, PEX12, PFKFB4, PGAP2, PGAP3, PGCKA1, PGD, PGRMC1, PHACTR2, PHAF1, PHAX, PHF12, PHF14, PHKB, PHLDB1, PHLPP1, PI4K2B, PICALM, PID1, PIERCE1, PIEZO1, PIGQ, PIGS, PIK3C2B, PIK3R1, PIK3R3, PINK1, PIP4K2A, PIP5K1C, PKIA, PKNOX1, PKP1, PKP2, PLA2G10, PLAAT4, PLAGL1, PLAT, PLAUR, PLCD1, PLCD3, PLCE1, PLCG2, PLCL2, PLCXD3, PLD2, PLEC, PLEKHA1, PLEKHB2, PLEKHF2, PLEKHG4B, PLEKHM1, PLGRKT, PLS3, PLSCR1, PLSCR4, PLXNB2, PLXNB3, PML, PMS2, PMVK, PNPLA7, PNPO, POFUT1, POGLUT3, POLA1, POLA2, POLR1D, POLR2L, POLR2M, POLR3B, POMGNT2, POMK, POMP, PORCN, POU2AF3, PPCDC, PPIC, PPIG, PPIL3, PPIP5K1, PPIP5K2, PPM1B, PPM1K, PPM1L, PPP1R10, PPP1R12C, PPP1R14C, PPP1R7, PPP2R1B, PPP2R2B, PPP4R2, PPP4R3A, PPP4R3B, PPP5C, PPT1, PQBP1, PRADC1, PRCP, PRDX5, PRELID1, PRICKLE1, PRICKLE4, PRIM1, PRIMA1, PRKAA1, PRKAB2, PRKAR1A, PRKAR1B, PRKAR2A, PRKCA, PRKCQ, PRMT2IP, PROCR, PRODH, PROM2, PROS1, PRPF18, PRPF19, PRR15, PRR22, PRR5, PRR5-ARHGAP8, PRXL2B, PSCA, PSD4, PSKH1, PSMA4, PSMA7, PSMB4, PSMB5, PSMC2, PSMC3, PSMC5, PSMD1, PSMD11, PSMD12, PSMD14, PSMD2, PSMD5, PSME2, PSME3, PSPH, PTCH1, PTEN, PTGES, PTGR1, PTK6, PTPN13, PTPN6, PTPN9, PTPRCAP, PTPRG, PTPRK, PTPRU, PTTG1IP, PUS7L, PXDN, PYCARD, PYGB, QNG1, QRICH2, RAB11A, RAB14, RAB15, RAB21, RAB27A, RAB27B, RAB2A, RAB38, RAB3GAP1, RAB40B, RAB5C, RAB8A, RAB8B, RABAC1, RABEP2, RAC2, RAD51, RAD51C, RAET1G, RAET1L, RAI1, RALBP1, RALGAPA2, RANBP2, RAP2B, RAPGEF1, RAPSN, RARA, RARB, RARG, RARS1, RASIP1, RB1, RBCK1, RBL1, RBM15B, RBM45, RBM6, RBMS1, RBPMS, RC3H1, RC3H2, RCAN1, RCL1, RDH10, RDX, REC8, REEP1, REEP5, RELCH, REX1BD, RFC2, RFC3, RFC5, RFWD3, RFX7, RGMA, RHBDL2, RHNO1, RHOD, RHOV, RIBC2, RIDA, RIF1, RIGI, RIMS2, RIOK2, RIOK3, RIPK4, RMDN3, RMI1, RNASEL, RNF13, RNF144B, RNF149, RNF167, RNF2, RNF20, RNF213, RNF214, RNF224, RNF25, RNF31, RNF34, RNF40, RNF6, RNLS, RNPEP, RP2, RPA2, RPE, RPH3AL, RPL22L1, RPP25, RPP30, RPRD2, RPS19BP1, RPS6KA5, RPS6KC1, RPTOR, RPUSD4, RREB1, RRM2, RRN3, RRP36, RRP7A, RSAD2, RSPRY1, RSU1, RTKN2, RTP4, RUNX1, RUSC1, RXRA, S100A10, S100A11, S100A14, S100A2, S100A3, S100A4, S100A6, S1PR3, S1PR5, SACK1A, SACM1L, SAE1, SAMD12, SAMD15, SAMD5, SAMD9, SAMD9L, SAMHD1, SAMM50, SAP18, SAR1A, SASH1, SAXO1, SBDS, SCAMP2, SCAMP4, SCAMP5, SCARA3, SCEL, SCNN1A, SCPEP1, SCRN1, SCRN3, SDC1, SDC2, SDHA, SDHAF3, SDSL, SEC24D, SEC61A1, SEC63, SECISBP2L, SECTM1, SELENBP1, SELENOP, SEMA3A, SEMA3F, SEMA4A, SEMA6D, SENP8, SEPHS2, SEPTIN11, SEPTIN6, SEPTIN7, SERBP1, SERINC1, SERPINB5, SERPINE2, SERPING1, SESN3, SETBP1, SF3B1, SFXN3, SFXN5, SGCB, SGF29, SGPL1, SGPP1, SGSH, SGSM2, SH2D3A, SH2D4A, SH3BGRL, SH3BGRL3, SH3BP4, SH3BP5, SH3GL1, SH3GL2, SH3KBP1, SH3TC1, SHANK2, SHCBP1, SHFL, SHH, SHISA2, SHMT1, SHOC1, SHPK, SHROOM3, SHTN1, SIAE, SIK2, SIL1, SIN3A, SIPA1L2, SIPA1L3, SIRAL1, SIRT7, SKA2, SKA3, SKIC2, SKP1, SLC12A2, SLC12A6, SLC12A9, SLC16A2, SLC18B1, SLC1A3, SLC20A1, SLC25A10, SLC25A11, SLC25A12, SLC25A30, SLC25A45, SLC26A11, SLC27A3, SLC27A4, SLC29A3, SLC2A1, SLC2A11, SLC2A13, SLC2A4RG, SLC30A1, SLC30A4, SLC30A6, SLC34A3, SLC35A1, SLC35A2, SLC35B3, SLC35E2B, SLC35F3, SLC37A1, SLC37A2, SLC38A10, SLC38A12, SLC38A7, SLC39A1, SLC39A11, SLC44A1, SLC44A2, SLC44A3, SLC45A4, SLC46A3, SLC4A2, SLC52A1, SLC52A3, SLC61A1, SLC66A2, SLC6A9, SLC7A1, SLC8A1, SLC9A1, SLCO1B3, SLCO3A1, SLFN11, SLFN12, SLFN13, SLFN5, SLITRK6, SLK, SLTM, SMAP2, SMARCA2, SMARCAL1, SMC1A, SMC3, SMC4, SMG1, SMG6, SMG7, SMIM15, SMIM22, SMPD1, SMPD3, SMPD4, SMPDL3A, SMUG1, SNAI2, SNAP23, SNF8, SNPH, SNX1, SNX13, SNX19, SNX2, SNX29, SNX3, SNX5, SOAT1, SON, SORBS3, SORCS2, SORL1, SOX15, SOX2, SP100, SP110, SP140L, SP3, SP6, SPATS2L, SPDL1, SPECC1L, SPG11, SPHK2, SPIN1, SPINT1, SPOCK1, SPOP, SPPL2A, SPTBN1, SPTBN5, SRBD1, SRCAP, SRD5A1, SRD5A3, SREBF1, SRGAP3, SRP14, SRPRB, SRPX, SRR, SRRT, SSBP3, SSNA1, SSR1, SSR2, ST3GAL1, ST3GAL4, ST6GALNAC1, STAC, STAG1, STAM2, STARD7, STAT1, STAT2, STAT6, STIM1, STIM2, STING1, STK25, STK36, STK38, STOML1, STON2, STOX1, STRN, STT3A, STXBP4, STXBP5, STYK1, SUGP1, SULF2, SUMF1, SUMF2, SUMO3, SUPT16H, SUPT20H, SUPT4H1, SUPT6H, SURF1, SURF2, SUSD1, SUSD4, SUSD5, SVIL, SYDE1, SYNE2, SYNJ1, SYNJ2, SYNPO, SYPL1, SYT17, SYT8, SYTL1, SYTL4, TACC1, TAF3, TAF9B, TANC1, TANC2, TAOK2, TAP2, TAPBPL, TARBP2, TASOR, TAX1BP3, TBC1D10B, TBC1D13, TBC1D22A, TBC1D2B, TBC1D9, TBCD, TBCEL, TBCK, TBL1X, TBL1XR1, TBX3, TC2N, TCEA1, TCEAL1, TCF19, TCF24, TCF7L1, TCHH, TCTA, TDRD7, TENT5A, TET2, TET3, TEX261, TEX264, TEX9, TFR2, TGFBI, TGFBR2, TGFBR3, TGM1, TGOLN2, THADA, THAP10, THEM6, THRA, THRB, THSD7B, THUMPD1, TIAM1, TIMM13, TIMM17A, TIMM8B, TIMP2, TIMP3, TINCR, TIPIN, TIRAP, TJP1, TJP3, TK1, TKFC, TLE2, TLE4, TLE5, TLE6, TLK1, TLN2, TLR2, TLR3, TLR6, TM7SF3, TM9SF3, TMCC3, TMED2, TMED3, TMED7, TMEM109, TMEM116, TMEM117, TMEM123, TMEM126B, TMEM127, TMEM131, TMEM135, TMEM140, TMEM14A, TMEM14C, TMEM151A, TMEM154, TMEM175, TMEM184A, TMEM187, TMEM203, TMEM219, TMEM245, TMEM253, TMEM255A, TMEM267, TMEM43, TMEM59, TMEM62, TMEM63C, TMEM87A, TMF1, TMOD2, TMOD3, TMPO, TMPRSS2, TMPRSS4, TMSB4X, TMT1A, TMTC3, TMX1, TMX2, TNFRSF14, TNFRSF1A, TNFSF10, TNFSF12, TNFSF13, TNFSF15, TNIK, TNK1, TNNC1, TNNI2, TNPO1, TNS2, TOE1, TOM1L2, TOMM40L, TOP3A, TOR3A, TOR4A, TP53BP1, TP53I3, TP73, TPCN2, TPGS2, TPM3, TPMT, TPRG1L, TRAF4, TRAK1, TRAK2, TRANK1, TRAPPC2L, TRAPPC8, TRIAP1, TRIB2, TRIM14, TRIM16, TRIM2, TRIM22, TRIM23, TRIM25, TRIM26, TRIM29, TRIM37, TRIM38, TRIM6, TRIM62, TRIM66, TRIM69, TRIP11, TRIP12, TRIP6, TRO, TRPM4, TRPM7, TRPV6, TSACC, TSC22D3, TSN, TSNAXIP1, TSPAN10, TSPAN13, TSPAN14, TSPAN15, TSPAN17, TTC12, TTC33, TTC5, TTC9, TTPAL, TTYH2, TTYH3, TUBA1A, TUBA4A, TUBGCP2, TUBGCP4, TUBGCP5, TVP23B, TWF1, TWF2, TWIST1, TXNDC9, TYK2, TYRO3, TYRP1, UACA, UBA7, UBAP2, UBASH3B, UBE2L6, UBE2Q1, UBE4A, UBFD1, UBL7, UBR1, UBR3, UBR7, UBXN4, UCK1, UCN2, UCP3, UGT8, UHRF1, ULBP2, ULBP3, UMPS, UNC13D, UNC45A, UNC5B, UNC93B1, UPK1B, UPK2, UPK3B, UQCRB, URB1, UROD, UROS, USF1, USH1G, USP1, USP12, USP25, USP3, USP37, USP40, USP43, USP48, USP6NL, USP8, UTRN, UXS1, VAMP7, VANGL2, VARS2, VBP1, VEGFC, VEPH1, VEZF1, VGLL1, VILL, VMA12, VMA22, VOPP1, VPS11, VPS16, VPS18, VPS29, VPS33B, VPS37B, VPS39, VPS4B, VPS50, VPS9D1, VSIG10, VSIR, VTI1A, VWA1, VWA8, WARS1, WASF3, WASHC4, WBP1L, WDFY1, WDFY3, WDR1, WDR25, WDR45B, WDR76, WDR81, WDR97, WFDC2, WIPF2, WIPI2, WIZ, WLS, WNT10A, WNT4, WNT9A, WWC3, WWOX, XAF1, XPO1, XPO6, XRCC5, YAP1, YBX1, YIPF5, YTHDF1, ZBED1, ZBED3, ZBTB47, ZC3H4, ZC3HAV1, ZDHHC13, ZDHHC14, ZDHHC20, ZDHHC21, ZDHHC3, ZDHHC5, ZFHX3, ZFP3, ZFP36L2, ZFR, ZFYVE28, ZHX1, ZHX2, ZMPSTE24, ZMYM5, ZMYND19, ZMYND8, ZNF10, ZNF107, ZNF142, ZNF180, ZNF189, ZNF197, ZNF211, ZNF222, ZNF227, ZNF236, ZNF268, ZNF296, ZNF358, ZNF362, ZNF408, ZNF425, ZNF436, ZNF44, ZNF440, ZNF45, ZNF467, ZNF480, ZNF488, ZNF497, ZNF503, ZNF512B, ZNF518A, ZNF530, ZNF544, ZNF547, ZNF552, ZNF561, ZNF594, ZNF609, ZNF622, ZNF629, ZNF639, ZNF670, ZNF703, ZNF708, ZNF718, ZNF750, ZNF75A, ZNF770, ZNF780A, ZNF792, ZNF814, ZNF821, ZNF823, ZNF837, ZNF860, ZNFX1, ZSCAN12, ZSCAN29, ZSWIM7, ZW10, ZWILCH, ZWINT
